Paper: PMC10863017
Gene lists read by software from the paper's tables and supplementary files (Rummagene). Names were converted to human gene symbols, whatever the organism studied; row order is not kept.

Column: nihpp-2024.01.31.24302111v1.nxml-Table_1-Protein
Genes (8): CST6 GRK5 FGF5 MMP12 TNFRSF14 SCARA5 FURIN CCL27
